Source: Rummagene, which extracts columns of genes from supplementary tables. Genes are given as human symbols even where the study used another organism, and not in the table's order.

Genes (12): GAPDH, HNRNPL, RPL30, ACTB, CNOT4, PPIA, IPO8, PUM1, SNW1, TBP, UBC, PCBP1
Column: 41598_2024_Article_84802.nxml-Table_1-Comprehensive_rank; 41598_2024_84802_MOESM1_ESM.pdf-2-Unnamed_0

Paper: PMC11707088
